Source: Rummagene, which extracts columns of genes from supplementary tables. Genes are given as human symbols even where the study used another organism, and not in the table's order.

Genes (532): HOXB5 EBF2 BMI1 ALX4 MDFI PURG GSX1 FAS NEUROD1 ESRRG MCIDAS HOXD11 USF1 FLI1 HOXA7 GBX2 GLIS3 EBF1 GSK3B MEF2C ADNP LMX1B SNAI2 EBF3 USF2 HMG20B DMRTA2 SCRT2 SOX6 PLAG1 BCORL1 BCL6 HNRNPDL DACH2 NEUROD6 FOSL2 TP63 ETS2 ASCL2 AIP NFIB ELK1 ALX1 ANKRA2 BCOR NOTCH3 POU5F1B ID3 NKX1-2 NR3C1 MAFF PHOX2B KAT2B GSK3A TLX2 PITX2 GATA5 ARNT2 JUND MMP15 HMGB1 MAFK BCL2L1 ARNT HOXA2 NKX2-1 MEF2D LHX6 PPARD ZNF367 NR1I2 SCML2 KLF4 POU2F2 ZNF683 MEF2A CNOT7 SOX21 KLF12 AIPL1 ELK3 HCLS1 VTN MEOX1 TBPL2 STK3 ZNF503 ID2 PPARA PAXBP1 WNT5B ZNF541 NEUROD2 PAX2 KAT6A MAPK1 HNRNPAB GMNN MSX1 TSHZ1 HMG20A IRX2 GABPB2 ATF5 ARID3C NKX2-4 KLF1 PRRX2 LHX4 RAI1 TP73 L3MBTL4 SP4 E2F6 GLI3 LCORL HOXA11 HAND1 BMAL1 STK4 CREG1 NR2F2 MYOG KLF16 KLF2 ARID3B MIDEAS ELF3 NR2F1 OVOL1 HOXA10 ZBTB25 SOX12 HDAC1 NR4A1 PARD6A MLXIPL MYRFL NFATC3 BARHL2 ARGFX TBX1 SATB2 MRTFA BCL2 RFXANK SHOX2 VSX1 PAX4 LHX9 PRRX1 HOXC5 FOSL1 SMAD3 DBP HMX1 CDX4 NR4A3 MYT1 PAX5 RXRB NR1H2 PHF19 JUNB NKX3-2 ASCL1 SPIC CERS2 ZNF648 HIC2 DIP2A NR3C2 SP3 MYT1L PAX8 ELF4 NKX1-1 NKX6-3 MAP3K21 MSX2 GSC NR2C2 RXRG KCNH8 NR1H3 TEF NOTCH2 IRX3 WNT5A NKX3-1 NKX6-1 PAX7 CBFA2T2 TRERF1 NFKB2 LHX5 GLI1 MYF6 SHOX STRN3 AEBP1 ELF1 PPRC1 LHX8 POU2F1 KLF3 MAPK3 BATF2 ZHX2 ZSCAN10 ADNP2 TRIM66 FOXA3 REL RXRA BATF EVX2 FOXA1 SIX6 ELF2 PRICKLE2 ATN1 RERE IRX5 CSRNP2 ETS1 PLAGL1 MYOCD HNF1A KLF9 TBX2 SMAD1 ZFP36 CDKN2D HIF3A MAP3K9 HOXB2 BARX1 RCAN3 TBX18 PARD6G APBB3 HOXB8 EVX1 TMEM229A SIX4 POU4F3 TBX15 RELA ZHX3 ZBTB2 MEOX2 NKX2-5 TLX3 LEF1 MXD4 MXD1 ARR3 ZNF576 NR4A2 HMGA2 YBX1 FOXC2 POU4F2 PURB FOXE1 RAX HNF4G HSF1 ETV1 FUBP1 HES7 DLX3 TCF20 ZNF574 PAX6 HOXB6 TSC22D1 GLIS1 TBXT HDAC2 ZFP36L1 NR2C1 RCAN2 HMX2 PIM1 HOXC11 EN2 NR1I3 HESX1 CBFA2T3 PRDM16 EN1 OVOL2 RCAN1 NFKBIA MAFG ZNF281 E2F3 TMEM229B HLF OLIG1 TNFRSF10A HNRNPD MAP3K10 SCMH1 TFDP2 ATF1 DLX2 PLAGL2 ATF2 RFX2 SIM1 TBX4 LHX2 SPI1 TSC22D3 KCTD15 TSHZ3 CDKN2A MXI1 SATB1 MZF1 NFATC2 GLI2 FOXF1 ZBTB1 BARX2 NFKBIB HIF1A NOTCH1 ZNF70 ATF7 PKNOX2 IRX1 CTTN FOXC1 CTBP2 ESR1 PRICKLE3 GSC2 OLIG3 APBB2 RUNX1T1 SLC26A3 VSX2 SLC26A4 NKX2-6 HAND2 NFIA MLXIP MYRF AR HOXA6 PHF1 PPARGC1B MYF5 ETV6 GATA3 MIXL1 KLF7 ZNF740 SIX5 LBX1 FOXO1 SAG ARRB1 TBX3 OLIG2 SIM2 ETV4 PARD6B ZNF148 TRIM28 TBX10 TSHZ2 KCTD1 TBX22 HMGB3 THRA LMX1A INSIG2 HOXD10 EMX2 ZC3H8 FOXE3 ZC3H4 POU5F1 VAX1 ETV7 TBX19 PKNOX1 SIX3 HIC1 BCL11B PITX1 KLF6 KAT6B BCL11A NR0B2 SMARCD3 MRTFB GATA2 PIM3 BATF3 CPXM2 DIP2B KHSRP ZNF526 SOX10 TFDP1 NFATC4 SOX4 RAX2 LCOR NFKB1 PPARGC1A PITX3 KLF13 FOXO6 MYOD1 CDX2 HMGB2 PRDM1 ESRRB CDX1 KAT2A CLOCK NKX6-2 GATA6 TFDP3 DLX5 NFIX ERG CREG2 FOXO4 STRN HOXA5 ZHX1 NR2F6 INSIG1 CDKN2C POU1F1 DMRTA1 ESR2 LMO1 MDFIC GBX1 PGR ZFP36L2 GATA4 CERS3 MESP1 FUBP3 GABPB1 CNOT8 HOXD8 KCNH4 POU2F3 HNF4A BCL2L2 CTBP1 LMO3 SOX5 POU4F1 EHF ATF4 FOXN1 BCL6B HOXC8 NR0B1 RFX3 THRB HSF4 BARHL1 ARX CREB1 CSRNP3 IRF1 SMAD2 FOXF2 TCF7 MESP2 SOX14 TRIB1 HMGA1 BMAL2 IKZF3 HES5 KLF8 TBP SNAI1 GSX2 TBX5 LHX3 ELK4 ST18 ALX3 HMX3 CERS4 MECOM IKZF1 PHOX2A MLLT10 NFIC SCML4 SMARCD2 NFATC1 YBX3 FOXN4 NR1D1 LBX2 L3MBTL1 MSGN1 NPAS2 SNAI3 IRF2 PRICKLE1 ARID3A PAX3 TRIB2 MMP14 GCFC2 ZNF703 SMAD9 NKX2-3 FOXO3 ETV5 UHRF2 VAX2 SOX9 NR1D2
Column: supp_msv103_Rado-Trilla_suppl_tables_revised.xlsx-S2-Ensembl_Gene_ID
Caption: Supplementary Data

Genes (540): CBFA2T3 SEBOX NR2C2 BMAL1 TCF20 TFDP1 PHF19 LMO3 NR4A3 MYT1 RCAN1 HOXB8 HNRNPD POU2F3 KLF7 NEUROD2 ATF2 OLIG3 THRA PKNOX2 FOSL2 HOXD8 PRRX1 NDP KHSRP CBFA2T2 NEUROD1 MAPK1 HMX1 GATA2 ANKRA2 PRRX2 IKZF3 AR LCORL NFKB1 ETV6 POU5F1B NR2F6 ZNF526 CDKN2C PAX3 BCOR INSIG2 BCORL1 STRN NR1D1 HNF4A HMGB1 TBX22 EMX2 ARNT ZNF367 ELK4 HOXD10 PHOX2B PRICKLE2 ATF4 GLI1 CTBP1 CLOCK NFIC NKX3-1 SMARCD2 PURB FOXO6 EVX2 ARNT2 NFKBIA MAFG BARHL2 KLF6 EN1 ZBTB2 SIX6 TP73 MXI1 TLX3 TSHZ3 ESRRB NR1D2 BATF ELK1 HOXA2 ARID3B DLX3 WNT5B GCFC2 ZFP36L2 USF2 PURG PRDM1 FAS MYOD1 BCL2L2 BCL2L1 FOSL1 MYRFL TSC22D3 CERS3 TFDP3 NR1H3 MRTFB MYF6 PPARGC1A KLF16 CDX2 NFATC4 NR4A2 KAT2A STK4 E2F3 HMG20B TSHZ1 LHX3 GSX1 CPXM2 LHX9 BCL11B PAX6 SOX9 SIX3 HOXA5 IRX3 VAX2 HOXA10 INSIG1 SNAI1 HIF1A GATA4 SOX21 GABPB2 MSX2 PARD6B MZF1 TRIM66 HOXB2 FOXO4 MEF2D UHRF2 YBX3 GSC2 KAT2B THRB ZHX2 ATF1 GLIS3 MAP3K10 PAX4 EN2 RCAN2 ETS2 TBX1 MIXL1 PAX2 SAG BCL11A TRIB2 KLF1 PAX7 ZNF541 TBX5 OVOL1 PARD6A EBF3 KCNH4 NR1I2 NKX6-1 ST18 MYRF SMAD9 LCOR NFATC1 ADNP ZNF703 ELF2 RAX2 HMGB2 TBXT WNT5A PGR PKNOX1 HOXA7 HOXC11 ARR3 ALX1 KLF9 ATF5 RFXANK SOX10 SNAI3 USF1 ZC3H4 MSGN1 HNF1B TNFRSF10A PIM3 CREG1 CTTN EVX1 LHX2 ESRRG NFIB TBX18 MEF2A LBX2 DLX5 SIM2 AEBP1 ID2 AIP L3MBTL1 ERG IRF2 ESR2 HNF4G HMGA2 HDAC2 RELA SPI1 KAT6B NR3C2 CREB1 MEOX2 APBB3 HOXB5 SCML4 NOTCH2 GLIS1 DLX2 MAP3K9 ATF7 HSF4 ETV4 GMNN KLF4 GSX2 TMEM229B LHX8 POU2F1 RXRA ETV5 LHX6 MESP2 LBX1 DMRTA2 RERE SNAI2 HLF PIM1 KLF12 TSC22D1 POU1F1 PRICKLE3 FOXC2 SCRT1 FUBP3 DACH2 PLAGL1 NFIX SMARCD3 MAFK PPRC1 NKX1-1 GLI3 ELK3 DMRTA1 LHX5 ELF4 HOXB7 HCLS1 ASCL1 NEUROD6 LHX1 JUND STK3 GSK3A ZHX1 TEF IRF1 ZNF576 OLIG2 RFX3 TBX15 ZNF574 IRX1 ZNF740 NKX2-3 BCL6B LEF1 IRX5 BARX1 ZNF281 HSF1 CNOT7 ZBTB25 HIF3A PITX3 MMP14 SATB2 MDFIC TBX19 FOXO1 BARHL1 NR4A1 EBF2 HIC2 GLI2 HAND1 RCAN3 IRX2 GATA6 HMGA1 MESP1 RAI1 FOXN1 POU4F3 TLX2 SOX5 PLAGL2 NKX6-3 SMAD1 MEOX1 SLC26A3 PITX1 FOXA1 LMX1A POU4F2 SOX14 STRN3 TSHZ2 KLF3 NR0B2 ARGFX GSK3B L3MBTL4 PITX2 TFDP2 MLXIP SIX4 KCTD1 NKX1-2 HESX1 MXD4 SCMH1 ETV7 MSX1 ZHX3 CERS4 ADNP2 MECOM TBP ARX DBP HMX3 TCF7 ZFP36 ZC3H8 MYF5 SPIC HAND2 DIP2A KCTD15 MAPK3 EHF BMI1 RAX ZBTB1 HOXD11 GBX1 HNRNPDL SMAD2 FOXN4 LMX1B NR2F2 CDKN2A LHX4 CNOT8 HES5 MLXIPL TBPL2 TRERF1 ZSCAN10 HDAC1 HOXA11 BATF3 ZNF648 MXD1 VAX1 BATF2 KAT6A SIM1 DACH1 ZNF683 PHF1 SPIB SOX6 CERS2 TRIB1 SHOX FLI1 MIDEAS HNF1A CREG2 ZNF70 FOXC1 SHOX2 VSX1 BMAL2 ALX3 ZNF503 TBX3 KLF8 NFIA POU2F2 TRIM28 SP3 NKX6-2 NFATC2 GBX2 PRICKLE1 REL PAX8 HMX2 MLLT6 NKX2-4 NPAS2 OVOL2 NR1I3 ATN1 NOTCH1 SATB1 HES7 OLIG1 SOX12 SCML2 GSC ELF1 MMP15 MLLT10 PAX5 PRDM16 RXRG ETS1 GABPB1 PCGF2 FOXE3 SP4 GATA5 MAFF CDKN2D ESR1 HMG20A RUNX1T1 NR2F1 RFX2 EBF1 CSRNP3 BCL6 NFKBIB LMO1 HOXC8 SIX5 JUNB NR1H2 FOXF2 FOXO3 ASCL2 TBX4 TBX2 PHOX2A SLC26A4 MEF2C TMEM229A FOXF1 VSX2 GATA3 PLAG1 MYT1L CDX4 NOTCH3 MRTFA FOXE1 SMAD3 POU5F1 NKX2-6 CDX1 PPARGC1B ARRB1 ELF3 E2F6 HOXB6 ARID3C ETV1 IKZF1 PARD6G HIC1 SCRT2 HMGB3 NR0B1 FOXA3 DIP2B ALX4 POU4F1 KLF2 NR3C1 HOXC5 UHRF1 MYOG MDFI APBB2 SOX4 ARID3A MYOCD FUBP1 NKX3-2 TP63 BCL2 NFATC3 TBX10 CSRNP2 HOXA6 HNRNPAB PPARD YBX1 NKX2-5 NKX2-1 PPARA NR2C1 CTBP2 BARX2 KLF13 NFKB2 AIPL1 ID3 RXRB ZFP36L1 PAXBP1 KCNH8 ZNF148
Column: supp_msv103_Rado-Trilla_suppl_tables_revised.xlsx-S2-HGNC_symbol
Caption: Supplementary Data

Genes (107): GNPTAB BCL10 DPRX SOHLH1 SUPT6H PFDN1 MYBBP1A TFIP11 VHL BUD31 ANHX ZNF445 SRF GATAD1 TADA3 SUFU SMAD5 TCF19 RNF4 FOXH1 NBN DNMT1 TPT1 IGHMBP2 SNAPC2 GTF2F1 RFXAP CSNK2B MNT VPS72 AHCTF1 ZBTB48 TAF12 MAX HOPX TAF13 HDAC11 TFAP4 LEUTX HTT ZSCAN4 CBFB MAMSTR PSMC5 FIGLA UBE2I TCFL5 DRG1 MYPOP GTF2A2 ZGPAT ZNF277 DRAP1 TARDBP TFAM ZNF444 SNAPC5 BRD8 TP53BP1 WFS1 GTF2H4 CREBRF ECSIT DNAJA3 DR1 MGA UBA2 SIRT1 UBXN7 ERCC3 SLC30A9 NFYA TAF1B STING1 BLZF1 MED1 TCF25 NIF3L1 GTF2B TAF10 XBP1 SCML1 HDX E4F1 NANOGNB HSF5 HIRA ZGLP1 VENTX DDIT3 GLMP RPTOR CREBL2 CREBZF TPRX1 SUPT4H1 GTF2H3 NPAT PEG3 DAXX PDCD11 SNF8 MTDH CARF PHF5A PRDM5 NFIL3
Column: supp_msv103_Rado-Trilla_suppl_tables_revised.xlsx-S3-Ensembl_Gene_ID
Caption: Supplementary Data

Genes (115): HIRA HDX PDCD11 MTDH XBP1 SNAPC2 PFDN1 TFAP4 PHF5A MNT GTF2H4 GLMP UBE2I SUPT6H SIRT1 NIF3L1 TCF19 GTF2F1 ZGLP1 MED1 ZIM2 TP53BP1 ZGPAT MYPOP SLC30A9 ZNF445 PBX2 TFIP11 ZNF277 TPT1 CREBL2 MAX GTF2H3 AHCTF1 GTF2A2 TCFL5 RNF4 SUPT4H1 CREBZF VENTX SNF8 CARF POU5F1 ERCC3 SRF TAF13 RXRB PSMC5 MAMSTR STING1 SCML1 BCL10 RFXAP UBXN7 RPTOR ZNF444 SNAPC5 E4F1 LEUTX DNMT1 BRD8 BLZF1 PRDM5 DNAJA3 GATAD1 DRG1 BUD31 TAF10 NANOGNB NPAT IGHMBP2 MGA DDIT3 ZBTB48 FOXH1 TPRX1 ATF6B TFAM DR1 ZSCAN4 NDP SMAD5 VPS72 MYBBP1A HSF5 HTT CREBRF FIGLA TARDBP NBN NFYA GABBR1 HOPX TADA3 UBA2 NFIL3 DRAP1 GTF2B TAF12 DAXX DPRX WFS1 TAF1B GNPTAB AATF CSNK2B ECSIT CBFB VHL TCF25 SUFU PHF1 HDAC11 SCAND3 SOHLH1
Column: supp_msv103_Rado-Trilla_suppl_tables_revised.xlsx-S3-HGNC_symbol
Caption: Supplementary Data

Genes (40): GLI2 IRX3 GBX1 GSX2 PHOX2B HOXA2 ARX STRN GATA4 TBX1 FOXF2 FOXE1 LCORL TRIM28 HMX3 NKX2-4 DMRTA1 SP3 OLIG2 HOXA11 JUND EVX2 KLF2 ZNF703 ZNF367 DMRTA2 EN1 POU4F1 LHX2 E2F3 VAX1 SOX21 ARID3A FOXO1 PITX3 SIX5 TBX2 GATA6 HAND2 NKX2-3
Column: supp_msv103_Rado-Trilla_suppl_tables_revised.xlsx-S8-Ensembl_Gene_ID
Caption: Supplementary Data

Genes (42): E2F3 DACH1 SP3 NKX2-4 ZNF367 STRN POU4F1 GATA4 HOXA11 SOX21 OLIG2 FOXF2 JUND TBX2 ARX HAND2 DMRTA2 GBX1 PITX3 FOXO1 TRIM28 LHX2 VAX1 EN1 PHOX2B FOXE1 SIX5 LCORL MLLT6 TBX1 GATA6 ZNF703 HMX3 NKX2-3 GLI2 GSX2 EVX2 HOXA2 IRX3 ARID3A DMRTA1 KLF2
Column: supp_msv103_Rado-Trilla_suppl_tables_revised.xlsx-S8-Associated_Gene_Name
Caption: Supplementary Data

Paper: PMC4540963
